Paper: PMC11260749
Source: Rummagene, which extracts columns of genes from supplementary tables. Genes are given as human symbols even where the study used another organism, and not in the table's order.

Column: DataSheet_1.docx-0-Gene_Symbol
Genes (567): RAP1A, RAB27A, TMBIM1, CTNND1, GHITM, SLC44A4, APOA5, C11orf52, APOE, APOC2, NAAA, GNA13, VIL1, COMT, GNAQ, NRP1, CTNNB1, IGFBP6, CORO1A, S100A6, KRT84, ARL8B, DEFA1, KRT36, ITGAV, HSD17B10, GIPC1, VIM, RPS11, PTPRJ, RAC1, MYO1D, PDXK, RPS3, CLIC4, REG1A, CKB, SLC44A2, ABCB4, GNAI1, CNTFR, LCN2, ACOX3, RNASET2, ITLN2, GNAS, PHB2, RAB13, ENPP6, AKR1C1, VPS28, KHK, GNAI3, GC, PCK1, APOH, CAPZA1, GALNT18, NME1, NAPSA, GBA1, COL15A1, ACE, EPHB6, HADH, ERMP1, ENPP3, PCDHGC3, ATP6AP1, ATP5PB, FLOT2, PRSS2, TRIP10, CD47, CS, CAPZB, ATP6V1H, PAFAH1B1, LRRK2, GCA, MASP2, RPSA, KRT38, TSPAN3, ACAA2, CD82, DEFA3, TUBB8, TMPRSS11B, RPS20, GDI2, NPHS2, ACO2, HSD11B2, RNPEP, ITM2B, ATP6V1C1, ATP1B1, RAB8A, PALS1, UPK1A, ACAT1, GATD3, ATP6V1B2, SLC47A1, SCARB2, RHCG, GALNS, PSME2, SPON2, ACLY, GSTM3, AKR1C3, OXSR1, CA4, PDZK1, GOLM1, SLC23A1, VDAC3, FBLN1, RAC3, RPL7A, NAPRT, FTCD, DDT, RNH1, EPS8, AOX1, RAB3D, STX3, GPC1, CCT5, ICOSLG, MAL2, BASP1, PDHA1, CHMP2A, IST1, RAB27B, SYPL1, CAPN2, LAMP1, PTTG1IP, PYGL, FCGBP, GSTT1, FRK, CAT, RAB10, VPS29, UBE2N, UGP2, ANGPTL1, SERPINB6, DBI, SLC6A19, MIF, SMIM24, S100P, GANAB, PHPT1, RAB21, RACK1, GLIPR2, DYNLL1, CFL2, VPS35, ARHGEF10L, BST1, SPAG9, CALR, F11, RALA, AKR7A3, RAC2, CPQ, SCRN2, PPT1, CD84, PODXL, H2AC1, ARL15, ARPC1B, ATP6V1A, PSMD3, CST6, RAB18, MSRA, HTRA1, ACAT2, GLS, AQP2, KRT16, DSG3, TSPO, ACP3, YWHAE, GSTA3, GPC4, RAB35, LASP1, SPRR1A, ZMPSTE24, CTSZ, TMEM256, UGDH, CTTN, GFPT1, ACO1, PHB1, CDC42, PLA2G15, ATIC, BCAP31, RAB14, STEAP4, UQCRC1, RALB, TTC38, GK, SIRPB1, PFKM, DLD, CAPN5, SAMM50, ACTR3, ACTR2, YES1, RPN1, COPB2, GNB1, ATP5MG, MYO6, CALB1, IFT25, BPIFB1, SMPDL3B, ALDH8A1, ALPL, TSPAN4, CMBL, TCP1, CD81, ACTBL2, GLUD2, ATP6AP2, SORD, RPS9, NAPA, FAM3C, MYH9, LAP3, VAMP8, MAN2A1, NECTIN1, CYB5A, ATP6V0A1, AKR7A2, RAB3B, ALDH7A1, SLC25A4, HNRNPC, CCT7, GSTP1, AMBP, CHMP2B, GLYAT, RAB1A, BKGD, AKR1C4, KRT23, FTH1, RNASE4, FAM151A, SUCLG2, ANXA2, PCDH1, ANXA7, SLC13A2, ARPC5, SDF4, DNAJC5, SLC17A3, AQP1, AP1G1, RPS3A, CYSTM1, ALDH9A1, SPRR1B, SCEL, GALK1, PSCA, PSAP, SLC22A8, GDA, WASL, C2, PARD6B, SERPINA6, NHERF1, ECHS1, UCHL1, TECR, GSTM5, CD63, MVP, CAP1, RAB5B, ALDH2, PTGR1, ANG, ATP1A2, CYFIP1, STXBP2, SLC5A2, RAB1B, MYO1C, BAIAP2, SERINC1, ETFA, RAP1B, ASS1, CD59, UPK2, DDAH1, EHD1, TOM1, ENO3, PRKAG1, RHOC, KRT15, FTL, CPXM2, CHMP6, PEPD, APOC1, OGFOD3, EPX, VNN1, GDPD3, SIAE, RPS8, ANXA1, PCYOX1, GLO1, NARS1, NCSTN, GPD1L, CCT6A, PSMD13, PSMD11, ARL6IP5, SIRPA, ANGPTL6, DNASE2, HIBCH, SLC4A1, HSP90B1, MYH10, MAN2B2, NDRG1, ACSM2A, DBNL, ARHGAP1, COASY, PTPRG, KLK3, CYBRD1, ACSM2B, PTER, SLC2A1, ATP6V0D1, PRKACA, PSMC6, SPP2, TMEM192, HPD, APEH, TKFC, ECM1, GIPC2, PDZK1IP1, OSCAR, GPRC5A, PGK2, SULT1A1, ETFB, LYNX1, RPL18A, HLA-A, TSPAN1, CSF1, PDHB, ARPC1A, HLA-DRB1, RAB43, EHD3, PGAM4, AOC1, SUCLA2, SLC4A4, MAN1C1, SCGB1A1, DPT, IL18BP, DSTN, FGL2, RHOA, ATP5PO, GALC, FOLR1, MYDGF, HK1, RPL11, PRKACB, H2AX, AFM, TSG101, NPR3, GLG1, PPP2R1A, RRAS2, GNB2, GSTM2, FCN2, SOD2, SERPIND1, QDPR, DNM2, FUCA2, TMED9, ITFG1, AXL, IQGAP2, RAB2A, H2AZ2, DYNC1H1, CTSL, RPL7, MTCH2, KRT14, EPHB4, TM7SF3, GDI1, PSMD2, SERPINB13, ART3, HRG, SERPINF2, CRYAA, CLMP, ARHGDIB, UQCRFS1, RPS23, SLC5A10, GLTP, H2AZ1, RAB5A, TCN2, SMIM5, PSMA5, MUC21, LRRC15, PGM3, KRT19, EPS8L1, HLA-B, MYOC, ATRN, GUSB, BDH2, NDUFS1, YWHAG, SLC5A1, VCP, ST13, PPP2R1B, HBG2, HBG1, CCT2, MINPP1, DEFA1B, GNG12, HPR, DEFB1, H1-5, GALE, OGDH, C8B, HINT1, THY1, MNDA, ALDH3A1, PCK2, HK3, ARSF, ITLN1, CHMP1B, AKR1A1, PHGDH, PTPRO, NT5C, KL, TTYH3, HMGCS2, LAMB2, DDOST, ATP1A3, PDCD1LG2, TRHDE, IGFBP3, ITIH1, RRAS, ASL, ACADVL, GPT, HLA-DRA, GAMT, FOLH1, C5, ALDH4A1, CORO1C, GPD1, ARPC3, ADH6, PSMC2, OMD, TREH, ST6GAL1, MAPK3, PI16, PPIC, CAB39, APRT, RENBP, CHMP1A, ADH5, SLC25A1, H2AC21, CR1, GGACT, HGD, PACSIN2, UBA1, GP5, CAPZA2, CORO1B, EPS8L2, COX6C, TINAGL1, TGM4, TMPRSS2, CXCL12, GSTA5, TWF1, FKBP4, PARK7, SCIN, EBP, PDIA6, PAH, HADHB, CTNNA1, CETP, CCT3, TUBA3E, HPGD
